Source: Rummagene, which extracts columns of genes from supplementary tables. Genes are given as human symbols even where the study used another organism, and not in the table's order.

Genes (5): FBXL5, FBXL7, FBXO22, FBXO5, FBXO6
Column: Table_1.docx-4-F-box
Caption: corresponding pathways, FBXW7 has been found to have positive effects on drug resistance ( **Supplementary Table 1**)  Click here for additional data file

Paper: PMC10043335
